Paper: PMC12611437
Source: Rummagene, which extracts columns of genes from supplementary tables. Genes are given as human symbols even where the study used another organism, and not in the table's order.

Column: emj-2025-00934.nxml-Table_8-후보_유전자_candidate_gene
Genes (9): FUBP3, RSPO3, STARD3NL, SPTBN1, ESR1, LRP5, ETS2, RPS6KA5, CTNNB1
